Paper: PMC3418281
Gene lists read by software from the paper's tables and supplementary files (Rummagene). Names were converted to human gene symbols, whatever the organism studied; row order is not kept.

Column: pone.0042855.s005.xls-Sheet2-PAX6
Caption: Gold 360 Master Mix (Life Technologies). The primers used for RT-PCR are listed in **Table S1**  Primers used for RT-PCR. (XLS)  Click here for additional data file
Genes (6): AFP, FOXA2, GFAP, MAP2, MSX1, SOX17
